Paper: PMC2774327 (part 2 of 2)
Source: Rummagene, which extracts columns of genes from supplementary tables. Genes are given as human symbols even where the study used another organism, and not in the table's order.

Column: 1471-2105-10-348-S7.XLS-Sheet1-Unnamed_1
Genes (1213): AAR2, AASS, ABAT, ABCA5, ABCC6, ABHD12, ABI1, ABLIM1, ABR, ACAA1, ACADM, ACADSB, ACADVL, ACAP2, ACOX1, ACOX3, ACP3, ACP5, ACTR1A, ACTR3, ACYP2, ADAMTS13, ADAMTSL4, ADGRF5, ADGRL2, ADGRL3, ADH7, ADIRF, ADK, ADM, ADNP, AFDN, AFG2B, AGA, AGL, AGTPBP1, AJAP1, AKAP9, ALAD, ALDH1A3, ALDH3A1, ALDH4A1, ALDH6A1, ALDH9A1, ALDOC, ALOX12, ALOX15B, AMACR, AMD1, AMFR, AMOTL2, AMPD3, ANGPTL4, ANK3, ANKMY2, ANKRD1, ANKRD17, ANKS1A, ANXA1, ANXA11, ANXA8, AP1B1, AP1G1, AP3S1, AP4B1, APBA3, APC, APOD, AQP2, AQP3, AQP4, ARF6, ARG1, ARG2, ARHGAP1, ARHGAP4, ARHGEF4, ARHGEF5, ARID4A, ARID4B, ARIH1, ARL2BP, ARL4C, ARL4D, ARMCX2, ARPC3, ARPC4, ARSF, ARSL, ASCC2, ATG101, ATG12, ATP2B4, ATP2C1, ATP5MC3, ATP5ME, ATP5MGL, ATP5PF, ATP6AP1, ATP6V1C2, ATP6V1E1, ATP6V1F, ATP6V1G1, ATRNL1, ATXN7, AUTS2, B3GALT4, B4GALT1, BACH1, BAD, BAG3, BAG5, BAZ2A, BAZ2B, BBOX1, BBX, BCAP29, BCKDHA, BCKDK, BCL2L2, BCL6, BCR, BDH1, BDKRB1, BDKRB2, BGN, BLNK, BLVRA, BLVRB, BLZF1, BMP7, BNC1, BNIP3, BNIP3L, BPGM, BRAF, BRD3, BRF2, BRINP2, BRME1, BRWD1, BTAF1, BTF3, BTRC, C19orf25, C2CD2, C3orf62, C6orf62, CA11, CA12, CACNA1C, CACNB3, CAD, CALM1, CALML3, CAPN1, CAPN2, CAPN3, CAPN9, CAPNS1, CAPZA1, CARD8, CASP3, CASP6, CAST, CBR3, CBR4, CCDC6, CCNC, CCNDBP1, CCNG2, CCNI, CD1A, CD207, CD24, CD59, CD6, CD9, CD99, CDA, CDH16, CDK2, CDK7, CDKL5, CDS1, CDYL, CEACAM1, CEACAM7, CELF2, CELSR2, CERT1, CETN3, CH25H, CHD5, CHL1, CHM, CHRNB4, CHSY1, CIRBP, CITED2, CKAP4, CKMT1A, CLCA2, CLCC1, CLCN3, CLDN10, CLDN18, CLDN7, CLEC2B, CLEC3B, CLINT1, CLIP1, CLPX, CMAS, CNGA1, CNMD, CNN2, CNN3, CNPY2, COBLL1, COL8A2, COMTD1, COX5A, CPEB3, CPN2, CPNE3, CPO, CPZ, CRABP2, CRADD, CRCP, CRIP2, CRIPT, CRISP2, CRISP3, CROT, CRTC1, CRY2, CRYAB, CRYM, CSNK1A1, CSRP2, CST6, CSTA, CSTF2, CTF1, CTIF, CTNNA1, CTNND1, CTSV, CXADR, CXCR2, CXXC1, CYB5D2, CYP11A1, CYP2E1, CYP2J2, CYP4B1, CYP4F2, CYP4F3, CYP7B1, CYTH1, CYTH2, DAPP1, DARS1, DBI, DBNDD1, DBT, DCTN2, DCTN3, DCUN1D1, DDB2, DDT, DDX3X, DDX55, DDX56, DEFB1, DENND2D, DENND5A, DGKA, DHRS3, DHRS7B, DHRS9, DKK4, DLG1, DLG2, DLGAP3, DMAC2L, DMXL1, DNAJA2, DNAJB1, DNAJB6, DNAJC6, DNAL4, DNASE1L1, DNASE1L3, DOCK3, DOP1B, DPYD, DSC2, DSG1, DSG3, DSP, DST, DTX1, DTX2, DTX4, DUSP10, DUSP5, DUSP7, DVL3, DYNLL1, DYNLT3, ECM1, EDN2, EDN3, EEA1, EFCAB14, EFS, EHD3, EIF2AK3, EIF2B5, EIF4E, EIF5, ELF3, ELK3, EMC2, EMP1, EMP2, ENSA, ENTPD3, ENTREP1, EPB41L3, EPC2, EPHA1, EPHA2, EPHB3, EPHB6, EPHX1, ERCC1, EREG, ERG28, ERLIN1, ERO1A, ETHE1, EVPL, EXOC5, EYA2, EYA3, FABP5, FAM135A, FAM32A, FAM89B, FAT2, FBXL20, FBXO31, FBXO34, FBXW11, FBXW4, FCER1A, FDXR, FEM1B, FER, FGD1, FGFBP1, FGFR3, FHIT, FLII, FMO2, FNDC4, FOSL1, FOSL2, FOXO3, FPGT, FRYL, FTSJ3, FUT3, FZD6, GAB1, GABPA, GABRB1, GABRE, GADD45G, GALNT1, GAPVD1, GAS7, GATAD2B, GATB, GATC, GBE1, GCAT, GCHFR, GCN1, GDF5, GGA1, GGT5, GIPC1, GJB2, GJB5, GLUD1, GLUL, GM2A, GNA15, GNAI1, GNAL, GNB2, GNG12, GNG4, GOT1, GPC1, GPD2, GPRASP1, GPSM2, GPX3, GREB1, GRIN2D, GRK4, GRPEL1, GSN, GSTA4, GSTP1, GSTZ1, GTF2B, GTF2IRD1, GTF3C1, GUK1, H2AC16, H2AC6, H2AC8, H3-3B, H3C4, HACD2, HARS1, HAS3, HCAR3, HCFC1, HCN3, HDAC3, HDAC5, HDGFL3, HEATR1, HELZ, HERC3, HES2, HK2, HLA-DOA, HLF, HMG20B, HMGCL, HMGCR, HMGCS1, HMGXB4, HMOX1, HNRNPC, HOMER2, HOXA1, HOXA4, HPGD, HPS5, HPSE, HRAS, HS2ST1, HS3ST1, HS3ST3B1, HS6ST1, HSD17B10, HSD17B4, HSPA1B, HSPA4, HSPA4L, HSPB8, ICAM3, ID4, IDE, IDH2, IDI1, IDS, IFI27, IGSF3, IK, IL10RB, IL13RA1, IL18, IL1A, IL1RAP, IL2RA, IL36RN, IL4R, IMMP1L, IMPA2, INA, INHBB, INPP1, INPP4A, INPP5F, INTS6, IQSEC1, IRAK1BP1, IREB2, ITCH, ITGB7, ITGB8, ITIH1, ITPKC, ITPR2, ITSN2, IVL, JAG1, JAK2, JARID2, JUNB, JUP, KANK1, KAT2B, KCNJ15, KCNK6, KCTD20, KDM6A, KDSR, KIAA0232, KIF1C, KIFC3, KLF3, KLF4, KLF6, KLF8, KLK10, KLK11, KLK12, KLK13, KLK6, KLK7, KLK8, KPNA3, KRT1, KRT10, KRT14, KRT31, KRT32, KRT5, LAD1, LAMP2, LAMTOR3, LATS2, LCMT1, LDOC1, LEF1, LEPR, LETM1, LGALS7, LHCGR, LIAS, LIPG, LMAN2, LMO2, LMO7, LPAR6, LPIN1, LRBA, LRCH3, LSM14A, LSS, LTA4H, LY6D, LY6G6C, LYNX1, LYPD3, LYPLA1, LYPLA2, LYSET, MACO1, MACROH2A1, MAF, MAFB, MALL, MALT1, MAMLD1, MAOA, MAP2K1, MAP2K4, MAP3K1, MAP3K4, MAP3K6, MAP4, MAP4K5, MAPK3, MAPK6, MAPK8, MAPKAPK3, MAPT, MARCKS, MAST2, MAX, MBD2, MCL1, MDK, ME1, MED13, MEGF9, MEIS1, METTL9, MFAP3, MFAP4, MGLL, MGST2, MINDY1, MKNK2, MLLT6, MMACHC, MMP25, MMUT, MN1, MORC3, MOSPD3, MPI, MPZL2, MRC2, MREG, MRPL43, MRPS10, MSMO1, MSRB1, MT1B, MT1F, MT1G, MT1H, MT1X, MT2A, MTERF4, MTF1, MTG2, MTMR1, MTMR3, MTSS1, MTX2, MVB12A, MVK, MXI1, MYBBP1A, MYCL, MYD88, MYEOV, MYO18A, MYO5B, MYO6, MYO7A, NAAA, NACA, NAGK, NAMPT, NAPA, NCK1, NCKAP5, NCOA1, NCOA2, NCOA3, NDFIP2, NDN, NDST2, NDUFA13, NDUFC1, NDUFS1, NEBL, NECAP1, NEDD8, NEFL, NELFA, NEO1, NF1, NFE2L2, NFIA, NFIC, NFKBIE, NHERF1, NLE1, NLRP1, NME5, NMT2, NMU, NOL12, NOL4, NOS1AP, NOS3, NOTCH2, NOTCH3, NPAS2, NPEPPS, NR2F6, NR6A1, NRAS, NRBP1, NRP1, NRXN2, NSDHL, NSG1, NT5C2, NT5DC2, NUCB2, NUP205, NUP214, NUP50, NXN, OAT, OAZ2, OCA2, OPTN, OSER1, OSR1, OSTF1, OVOL1, OXR1, P2RY2, PABPC1, PACS2, PADI4, PAF1, PAFAH2, PAIP2B, PALS1, PATJ, PAX9, PBX1, PBXIP1, PCDH1, PCDHA5, PCOLCE, PCSK5, PCYOX1, PDCD4, PDCD6, PDHB, PDIA4, PDLIM4, PDLIM5, PDS5A, PDZD2, PEA15, PELI1, PER3, PEX11A, PEX14, PEX3, PGD, PGF, PGGT1B, PGLS, PHC1, PHF13, PHKB, PHLDA1, PIK3C2G, PIK3IP1, PIM1, PIN4, PIR, PITPNA, PITPNB, PITX2, PKMYT1, PKP3, PLA2G4B, PLAA, PLAAT1, PLAGL1, PLCD1, PLD1, PLD2, PLEKHG3, PLEKHH3, PLIN3, PLK2, PLP2, PLS3, PLXNB1, PMM1, PMVK, PNPLA4, POLDIP3, POLR1D, POLR2A, POLR3E, POU3F1, PPFIBP2, PPIL2, PPL, PPM1A, PPOX, PPP1CB, PPP1R13L, PPP1R2, PPP1R3D, PPP1R7, PPP2CA, PPP2CB, PPP2R2A, PPP2R2B, PPP2R3A, PPP2R5C, PPP2R5E, PPP4R1, PPP6C, PPP6R2, PPT1, PPT2, PRDM2, PRDX1, PRDX5, PRDX6, PRKAG1, PRKAR1B, PRKAR2A, PRKCE, PRKCI, PRKCZ, PRKD2, PRKX, PRMT5, PRPSAP1, PRRC2C, PRRX1, PRSS8, PSCA, PTBP3, PTDSS1, PTGS1, PTK6, PTN, PTOV1, PTPN13, PTPN21, PTPN3, PTPRF, PTPRZ1, PYGL, QSOX1, RAB11A, RAB27B, RAB2A, RAB3GAP1, RAB5A, RAB5B, RAB6A, RAB9A, RABGAP1, RABGGTA, RAD50, RAF1, RAI14, RALA, RALB, RALBP1, RAP1B, RAP1GDS1, RAP2A, RAP2C, RAPGEF3, RARB, RARG, RASAL1, RASAL2, RASGRP1, RASSF7, RBFOX2, RBL2, RBM3, RBM4B, RBM8A, RBMS1, RBPMS, RCAN3, RCBTB2, RCC2, RDX, RECQL5, REV1, RFPL1, RFPL2, RGL2, RGS11, RGS12, RGS14, RGS17, RGS20, RHCE, RHOA, RIMS3, RIOK3, RIT1, RND1, RND3, RNF10, RNF11, RNF141, RNF24, RNH1, RNMT, ROCK2, ROM1, RORA, RP2, RPH3AL, RPL10A, RPL27A, RPLP0, RPP14, RPS14, RPS24, RPS6KB1, RPS6KB2, RRAD, RRP8, RTL8C, RUBCNL, RXRA, RYBP, RYR1, S100A11, S100A12, S100A2, S100A3, S100A9, S100B, SAMD4A, SAR1B, SASH1, SC5D, SCAMP2, SCGB1A1, SCGB2A2, SCNN1A, SCP2, SCYL3, SDHB, SDHC, SEC14L1, SEC14L2, SEC23A, SEC24B, SEC24C, SEMA4D, SEMA6C, SERPINB1, SERPINB2, SERPINB3, SERPINB5, SERPINB8, SERPINC1, SERTAD2, SETD6, SF3B3, SFTPD, SH3BGRL3, SH3GL1, SH3GL3, SH3GLB1, SH3YL1, SHMT1, SHOC2, SHROOM2, SIAH2, SIM2, SIN3A, SIPA1L1, SIRT2, SIRT7, SKAP2, SKIC3, SKP1, SLC11A2, SLC16A6, SLC16A7, SLC1A3, SLC22A14, SLC22A16, SLC25A12, SLC25A40, SLC26A2, SLC26A6, SLC27A4, SLC30A4, SLC30A9, SLC35F5, SLC44A2, SLC46A1, SLC4A1AP, SLC6A1, SMAD2, SMAD3, SMC5, SMCHD1, SMO, SMPD1, SNAP29, SNAPC3, SNCG, SNX1, SNX2, SNX3, SORBS2, SOX15, SP1, SPAG1, SPART, SPECC1L, SPINK5, SPO11, SPSB1, SPSB2, SPTLC1, SQOR, SRCAP, SREBF1, SREBF2, SRP68, SRSF5, SS18, SSBP2, SSX1, ST3GAL4, ST6GAL1, ST6GALNAC2, ST6GALNAC6, ST8SIA3, STAM2, STAMBP, STAP2, STARD10, STARD13, STARD5, STAT3, STEAP1, STIM1, STK24, STX8, SULT2B1, SUMF1, SUMF2, SUOX, SUPT7L, SUSD6, SVEP1, SYNGR1, TAB2, TALDO1, TARS1, TAX1BP1, TAX1BP3, TBCA, TBL1X, TBX2, TCAF1, TCP1, TEAD1, TEAD2, TEC, TECR, TESK2, TEX10, TF, TFAP2B, TFAP2C, TGFA, TGM1, TGM3, THAP11, THBD, THOC2, THRA, THUMPD3, TIAL1, TIAM1, TIMM8B, TIMP2, TINF2, TJP1, TLE1, TLE3, TLE4, TLE5, TLR3, TLR5, TM7SF2, TMED3, TMEM115, TMEM131L, TMEM181, TMEM263, TMEM47, TMOD3, TMPRSS2, TNFAIP8, TNFRSF21, TNFSF9, TNIP1, TNNI2, TNNT2, TNS2, TNS3, TOLLIP, TOM1, TOM1L2, TOPORS, TP53BP2, TP63, TPBG, TPCN1, TPD52L1, TPD52L2, TPR, TRAK2, TRAPPC3, TRIM23, TRIM29, TRIP10, TRIP11, TRIP12, TRIP4, TRNAU1AP, TRPS1, TRPV6, TSC22D2, TSC22D4, TSPAN5, TSPAN6, TSPYL4, TST, TUBA4A, TUBB, TUBG2, TULP3, TUSC3, TWF1, TWF2, TXNL1, UBE2B, UBE2D2, UBE2D3, UBE2E2, UBE2H, UBE2K, UBE2R2, UBE3B, UBE4B, UBFD1, UBL3, UBN1, UBQLN2, UGCG, UGP2, UGT1A10, UNC13B, UNC93A, UNKL, UPK1A, UPP1, UQCRC1, USO1, USP15, USP25, USP46, USP6NL, UTP14A, VAT1, VAV3, VDAC2, VNN2, VPS26A, VPS26C, VPS4B, VPS52, VPS9D1, VSNL1, WASF1, WASF2, WASHC4, WASL, WDR1, WDR20, WDR45B, WDR46, WDR83OS, WFDC5, WHR1, WNK1, WNT3, WNT5A, WWOX, WWP1, YBX3, YME1L1, YTHDC1, YWHAQ, YWHAZ, ZBTB1, ZBTB5, ZDHHC23, ZFAND5, ZFP30, ZHX1, ZMYM5, ZMYND11, ZNF134, ZNF148, ZNF207, ZNF274, ZNF398, ZNF410, ZNF623, ZNF652, ZNF658, ZNF710, ZNF91, ZRANB1

Column: 1471-2105-10-348-S7.XLS-Sheet1-Unnamed_2
Genes (253): ABCC3, ACTA2, ACTG1, ADA2, ADAM12, ADAMTS5, ADM, AKR1B1, ALDH1A3, ANGPTL4, AP1S2, AP2M1, APOL1, APOL3, APP, AQP3, ARHGAP17, ARHGAP6, ARHGDIB, ARID1B, ARL4A, ARPC1B, ATP1A1, ATP2B1, ATP6V1C2, BAG3, BCAT1, BHLHE22, BIRC3, BST1, C1QA, C1QB, C1QC, C1QTNF5, C1R, C1S, CAPN2, CAPNS1, CCL2, CCL3, CCL4, CCN2, CCN5, CD14, CD44, CD53, CD59, CD83, CD9, CDC42EP4, CFH, CFHR1, CFL1, CLEC2B, CMTM3, COL11A1, COL16A1, COL3A1, COL5A2, COL6A1, COL6A2, COLEC12, COMT, CPT1A, CREM, CTSK, CTSS, CXCL1, CXCL12, CXCL2, CXCL3, CXCL8, DAB2, DLC1, DNAJC10, DPYSL2, EBF2, EDN1, EDNRB, EIF2AK4, EMP3, ENG, ENTPD2, EPDR1, ETV6, EXT1, EZR, F13A1, FADD, FARP1, FBLIM1, FBN1, FCGR3A, FEZ1, FGF1, FIBP, FKBP14, FKBP9, FLNA, FN1, FOXC1, FYN, FZR1, GALNT2, GLB1, GLS, GNG2, GPC1, GPI, GPNMB, GPR183, GRK5, GRN, HACL1, HLA-A, HLA-DPA1, HLA-DPB1, HLA-DRA, HNRNPAB, HSPA5, HTRA1, HYOU1, ICAM2, ID2, IER3, IFI27, IFI30, IFI35, IFIT3, IFITM2, IGFBP4, IL1B, IL1RN, INMT, IQGAP1, IRF1, ISG15, ISLR, ITGA5, ITGAV, ITGB2, ITGB5, JCHAIN, KCTD12, LDHB, LGMN, LILRB1, LMNA, LRRFIP1, LUM, LYVE1, MAT2A, MBP, MFAP5, MFGE8, MIF, MMP2, MPZL1, MS4A6A, MS4A7, MSC, MX2, MYC, MYO1B, NID1, NMT2, NNMT, NQO1, NRP2, NUAK1, ODC1, OSGIN1, OSMR, PACSIN2, PAPSS2, PCOLCE, PDGFA, PDLIM1, PEA15, PHLDA2, PIGK, PIK3R1, PLAAT4, PLAU, PLAUR, PLIN3, PLP2, PLTP, PPT1, PROS1, PRRX1, PRSS23, PRTFDC1, PTGDS, PTGER4, PTPN12, PTPRC, RAPH1, RGS1, RGS2, RGS5, RHOC, RND3, RNH1, RPS6KA3, RRBP1, S100A11, S100A4, SARS2, SASH1, SERPINE1, SERPINH1, SGCE, SH3BP4, SLC15A3, SLC39A7, SMPD1, SNAI2, SOD2, SPOCK1, SPP1, STK38, STX2, SUMF1, TAGAP, TAPBP, TAX1BP3, TFRC, TGFBI, TGFBR2, THY1, TIMP1, TMSB10, TNC, TNFAIP3, TNFRSF12A, TNFRSF1A, TNFRSF1B, TP53, TPM1, TPM2, TPM3, TPM4, TRAM2, TRPV2, TUBA1A, TXNRD1, UBE2F, UCHL1, UGDH, UPP1, VWF, YWHAH

Column: 1471-2105-10-348-S7.XLS-Sheet1-Unnamed_3
Genes (147): ACACB, ACADL, ACADM, ACADS, ACAT1, ACSL1, ACSS2, ADSS1, AGL, AGPAT2, ALDH6A1, ALPK3, ANG, AOC3, APOB, AQP7, AUH, AZGP1, BCKDHA, BCL2, BLVRB, BNIP3, CADM1, CALCRL, CCNG2, CDKN1B, CEPT1, CIRBP, CITED2, COPS2, CPM, CS, DAPK2, DCXR, DMRT2, E2F4, ECHS1, ECI1, EIF4A2, EIF4B, EIF4EBP1, EPB41L4B, ERCC5, EZH1, FASN, FERMT2, FGF2, FOXJ3, GABRE, GCDH, GLUL, GNAI1, GNG7, GPD1L, GPT2, GRK3, HADH, HDAC5, HLF, IRS2, KAT8, MAOA, MAOB, MECOM, MGAT4A, MLX, MLXIPL, MTHFD1, MYL6, NDUFA10, NDUFB2, NDUFS1, NFX1, NIPSNAP2, NPEPPS, NPR1, NR3C1, NRIP1, OGT, OSBPL1A, OXA1L, PAIP2, PC, PCCA, PCCB, PCDH18, PDE3A, PDE3B, PDK2, PFKFB1, PFKFB3, PHF3, PIKFYVE, PPIE, PPP1R1B, PPP2R5A, PRDX6, PRIMA1, PRKAR2B, PTPN1, PTPN3, PUM2, RABGGTB, RAD21, RASL10B, RBL2, RCOR1, RIDA, RNASE4, RPL23, RPL30, S100A1, SATB1, SC5D, SEC24B, SHMT1, SIK2, SIRT1, SLC16A7, SLC19A3, SLC25A36, SLC25A6, SLC4A4, SLC5A6, SON, SOS2, SP1, ST13, ST3GAL6, STBD1, STK25, STXBP1, TEAD1, TFDP2, TGDS, TM7SF2, TNS1, TPR, TWIST1, TWIST2, TYRO3, UBR5, USO1, VEGFA, VPS11, VPS72, ZNF451

Column: 1471-2105-10-348-S7.XLS-Sheet1-Unnamed_4
Genes (22): APP, CDK18, CDK5R1, CLIP3, DEPP1, DYNC1I1, EHD3, ELL, FOS, GBP1, GFAP, GRSF1, IFITM2, IFITM3, RGS4, RTN3, SCN3B, SERINC3, SERPINA3, TF, UNC5A, VAMP2
